Source: Rummagene, which extracts columns of genes from supplementary tables. Genes are given as human symbols even where the study used another organism, and not in the table's order.

Genes (42): VEZF1, RPRD1B, NLRP12, CFHR3, CELF2, KNDC1, KRTAP5-1, TRPM3, CAPZA3, MUC16, PRG4, CCDC70, ZNF285, GRIN2A, AKAP4, HSP90B1, SMPD4, SBK1, MYO5B, FRG1, CAMTA1, PCMTD1, NUFIP2, ADGRB1, FIGN, HSD17B2, SLC7A3, RETSAT, EP400, MUC21, RFX1, C3AR1, TGM5, BLTP2, CHAT, RNF213, TNN, CSH2, TIAM1, KCNJ12, VPS13D, P2RY8
Column: 41389_2022_411_MOESM21_ESM.xlsx-8126-gene
Caption: TCGA-SNP

Genes (49): PAK2, ZNF521, USP20, EPHA8, KIR2DL3, CALN1, ZNRF4, RNF43, CLEC4F, CNTNAP5, HMCN1, ENAH, GABRB2, GABRD, NRXN3, ERBB2, VPS35L, F5, ACP6, HOXC10, CEP85, VWA1, TP53, FBXW10, CPPED1, FLG, KCTD8, SCN1A, SPATA31D1, IRS1, ZNF280B, KRAS, SCN5A, SERPINA7, PCDHGA1, ATP1A3, ZFC3H1, RNF145, SERINC2, WNK2, ABTB3, KIAA0586, NCOA3, PCDHGA9, SLC35G5, NOL4L, DHX15, ATM, IRF4
Column: 41389_2022_411_MOESM21_ESM.xlsx-8127-gene
Caption: TCGA-SNP

Genes (68): DCAF12L2, MELTF, NOD2, DDX31, HNRNPC, DOCK7, THEMIS2, THOC5, DCHS1, DNMT1, NFE2L3, PLTP, PTPN6, MAN1B1, SEC22C, ZNF43, APOB, ADNP, MUC5AC, ISM1, NCOA6, SKA3, CNTNAP5, NCKAP1L, ADAMTS5, CSAD, HECW2, YIF1B, RBBP7, KCNC3, ZNF320, ABCB7, CLEC18A, MVP, TRPC4, AMY2A, COL16A1, FCHSD1, PSG9, TP53, TM7SF3, THSD7B, ZNF483, ZNF730, MTM1, DYNLT5, MYBPC1, CACNA1B, MUC21, SCN1A, PINK1, PTGR2, FANCD2, APOH, CYP26B1, CHST8, C1S, STK31, TMEM208, LSM4, ORC1, GGT1, PPP2R2B, MUC16, KCNB1, EXD3, BCLAF1, NLGN3
Column: 41389_2022_411_MOESM21_ESM.xlsx-8315-gene
Caption: TCGA-SNP

Genes (37): IFI44, ZNF473, SLC38A10, ZNF335, KRT8, PLXNB3, COPS4, CTNNA3, OR2T27, ANAPC1, LDHC, SLC8A1, EP400, NSDHL, DNAH5, CTSG, TBP, USP29, KCNA1, DNMT3B, ENTPD8, OR52A1, RALGAPA1, RHOA, CDC27, CD163L1, HERC2, HEATR1, PER3, SMAD4, STK33, BCLAF1, FTHL17, KLB, KAT6A, FREM1, LYPD3
Column: 41389_2022_411_MOESM21_ESM.xlsx-8317-gene
Caption: TCGA-SNP

Genes (1005): CIB2, LDHAL6B, SRM, FAM114A1, LRP4, TRIM39-RPP21, SCUBE2, PER3, TMBIM4, APOLD1, IFT80, COL6A3, SLC1A5, CYLD, LRP2, ADCY3, KCNMB3, P3H1, SFI1, WDR62, ALS2CL, EEF1A2, ACLY, FOXK2, KLHL3, RADIL, GAREM1, MPHOSPH9, FASTKD3, CDH3, PRR21, C4BPA, OR5T2, GALNT17, CD1C, KIF7, RABEPK, ICAM3, STPG2, ANO8, ATP7B, CHIA, MACF1, ACTL8, PCDHB10, PRKCD, USP20, ZNF407, WDR11, CHTF18, SLC25A27, BTC, FAM220A, TOPORS, ZBTB1, FAM217A, NDUFAF4, COMMD10, PKP2, KCNA7, MUC6, FRMD8, CEP70, SLC37A3, CNBD2, KRTAP12-2, ATPSCKMT, PHB2, NPAS2, PNN, KCNA5, OPTN, DCBLD2, PYGL, SLC25A10, TRO, ACSL5, PIK3R3, ITGB4, OR4D1, METTL13, PAPPA2, MCEE, ART3, ARHGAP21, ADCY2, RNF111, PITX1, TENM2, SAXO6, NAAA, KDM7A, ADGRG4, SVOPL, DHRS1, C6orf118, TTLL12, TMEM260, OR2T29, DAPL1, SYNGR2, SUGCT, CATSPERG, PITPNA, GTF2IRD1, USP26, MC5R, VPS53, MIER1, XDH, STK10, SMYD4, ARHGAP30, PROKR2, ESPNL, SLC47A2, F2R, AVL9, ENOSF1, ECSIT, OR7G1, WASHC2C, SERPINB10, DNAJC16, CLEC14A, SPATA31H1, OR4L1, PGM5, PHKA2, MYH7B, INPP4B, CLPSL1, STK33, COL4A1, DCST2, PIWIL4, ZNF626, AFF3, DNAH3, RRP12, MKI67, IL22RA1, SLC36A3, TP53, PACSIN2, DSP, TOR3A, BLTP1, SULT6B1, OR2A2, DCDC2, SIM2, RYR1, SH2D4B, VWF, KCNJ4, NEURL4, SRL, ZFAND4, TNPO2, OSTF1, GLB1L3, TGFBRAP1, THEMIS2, ZDHHC11B, H3C11, APOH, CLEC16A, IRX4, TACC2, ELAVL3, GRIN3A, PLCG1, ZNF142, ITGAD, FIRRM, AMOT, SMTNL2, CEP104, PCDHB12, DCST1, CDK7, BMP2K, LRRK1, SORL1, SEC31A, EXTL2, PALD1, DDX43, NAALAD2, ITPR2, DCAF4L1, ALCAM, SPN, PRND, LANCL3, ZNF468, KLK2, PLEKHM2, CHST5, LUC7L2, CXCL16, KRT6A, ZWINT, ZSCAN22, OR51B5, XPC, SERPINE2, OR2W3, CATSPER3, SACS, PRDM2, FPR1, OVCH1, LIPN, TENT5D, OGFR, P2RX7, ZNF292, SLC14A1, CCDC85A, TEK, CCDC77, TAAR1, MEAK7, OR2T8, PEX6, NAP1L3, SPATA17, LAMA2, ZNF443, EXOSC10, SLC5A8, ZNF701, ADGRE1, KCNH3, DYSF, C9orf50, TLR10, FGD4, ARID5B, SLC22A4, ZNG1B, GFER, CMYA5, MGAT1, MAPT, SLC5A9, TSPYL6, TP53BP2, GLRA2, ABCB5, OR1D2, LONRF3, LIMCH1, KIF3C, ADORA3, YDJC, DPY19L2, TNFRSF11A, AZGP1, GRXCR1, GRIN2B, SPNS3, MYO7A, SLC12A9, FTHL17, TECTA, ZNF749, PSG3, RNF20, NLRP13, SMPDL3A, SCAPER, CYP2F1, PTGDS, KCNH6, OR12D2, USP34, NPTX1, HACD3, FAM13A, WDR45B, COL5A3, KNG1, PARD3B, TAS2R41, OR5B17, RCN2, PON1, KRTAP12-3, PIK3R1, CHFR, SERPINA7, ASZ1, GOLGA3, NID1, SLX4IP, IPO5, SDAD1, PRSS50, ZSCAN20, PROS1, MYO1H, SORCS1, CILP2, TRIOBP, KIF16B, ANKRD33, SERPINA9, ATP13A4, TBC1D10B, NUDT18, MS4A15, TTYH1, RBM23, KDM4C, ERAP2, MLH1, PDE5A, GALP, FRAS1, MICAL2, THAP9, CDHR3, AUNIP, CARD14, MYRIP, TPH1, COPS9, MAK, AHNAK, DPPA4, TOX4, AASDH, TTLL1, ZNF135, SLC45A4, PLXDC1, CA10, PLEKHG2, MAP3K19, ATF4, NMT1, PLXNA2, SALL1, CCDC138, ANKRD35, CPAMD8, TMEM106C, PER2, PKD1L1, TAF6, ZNF804B, KMT2A, PRRG4, CAND2, ACACA, LMBRD1, TIAL1, AKR1B10, SPTY2D1, IL1RAPL2, SPTB, ABRAXAS2, NASP, SLC13A4, TNS4, RALGDS, VPS13D, MROH8, PSCA, LAMB1, SSH1, CABLES2, GPLD1, CSPG4, SPAG17, ACKR1, NMS, CACNA1B, OR2L2, ANK3, ERN2, PRDM5, AMZ2, SLC23A2, MAGEC1, PECR, STAG3, GGT5, TEX10, FAT1, CDYL, PLEKHG1, HECW1, CDCA2, TAF1B, SCARF2, DIS3L, FAM162B, EPHX1, SNAP23, ZNF283, ZNF572, PPP1R1C, CARS1, ABCA1, CDC20, JMY, CD40LG, IRAK1BP1, GOLGA4, C20orf96, OR13H1, DHDH, PTPRO, CST9, SCYL2, MYH3, TEX11, CLDN8, OR13F1, PARP1, JUP, ACAP1, PEX16, BRF2, ERBIN, THBS2, DHRS3, TGFBR3, DCAF4, PRR16, DDI2, PPP1R16B, BTN3A1, SLC7A6OS, TMPRSS15, UFSP1, CPT1B, CFAP53, KIF17, SBNO1, PLA2G7, ZNF280D, ATP2B2, GNAI2, SLIT2, TBC1D9, PKHD1L1, ATP2A1, TNFAIP6, NSDHL, SLC16A13, TCL1B, DMGDH, ADAMTS17, TRIML2, CD27, GPHN, CEP55, BAHCC1, RPS6KA1, GFPT2, HYCC1, ATF6, HRNR, NRF1, BCORL1, KRTAP4-9, FGD5, CYP8B1, NIBAN3, ZNF471, NKAIN4, TENM4, MAGEB6B, RPN1, RB1CC1, TCHH, ATP6V1C2, GPR18, BRD3, ARFGAP3, DBH, CRACD, TCP11L1, ZBBX, CRISP3, ATP2C2, PCBP3, YEATS2, PRG2, ZSWIM1, FLII, VSIG10, CEP89, SFTPA2, PDHB, OR2A5, WDFY3, STKLD1, ARHGAP24, TRIM6-TRIM34, SBF2, PRDM15, PPP1R21, ARHGEF7, PCYT2, CCDC17, TPSD1, ABCB7, INTS2, PLCE1, EAPP, PCDH12, WWC1, FRG2, SFRP4, S100P, ITSN2, GDAP1, ZNF500, GRAMD1C, GRID1, IRS1, ETAA1, SPOCD1, SLC30A9, PLK4, NOA1, ITGAE, ZKSCAN7, CD48, HCLS1, PANK1, MAOA, CNGB3, TRUB1, UBR4, TDRD6, NANS, DNAH11, HTT, SGPL1, BAIAP2L1, OR51M1, HEMGN, USP53, ARHGEF10L, ZNF527, ZNF155, PAPSS1, SERPINA4, EVC, SYNE2, GRHL1, MYH6, DLL3, LZTS1, BRD4, RTTN, ABHD12B, ABO, BCDIN3D, SP2, MBTPS1, GREB1, OR6C68, ARSF, A4GALT, KCNE4, FLG, FBXO15, AGT, HCFC1, VPS13A, SLMAP, PLCG2, SPATA31E1, SNF8, CSNK1G1, RARS1, ARFGEF2, ZNF516, AHNAK2, RAP1GAP2, TEP1, SYMPK, OR51B6, SERPINB5, MED13L, HYKK, SZT2, WDR44, SERPINB2, KRTAP10-11, TMC8, RBFA, MACO1, ERCC5, DENND5B, MUC5B, ATP8B4, OR5H2, CNN2, CTSW, ZNF512B, ALDH4A1, RNF10, SPACA7, MBTPS2, NOM1, DISP1, RELN, DNAI4, ARMCX2, NHSL3, BTBD16, BCL2L13, GRIPAP1, CFAP77, PHIP, DCAF8L1, EXO1, CCND1, C2CD5, GIMAP7, TEDDM1, PPARGC1A, LRRC56, TRPV3, SCUBE1, CACNA2D1, WDR31, LRRN3, PKD1L2, RFTN1, CGB1, FLT3, TNC, KIF26B, SMTN, ANG, SIPA1L2, OR2L3, C1orf53, AXDND1, UBN1, IFNA5, ARHGAP26, MPO, HDAC6, IL12RB1, CDH23, TRPM7, ZNF229, ITGA7, ZFP28, TUBE1, HHIPL2, HTR3B, KRTAP10-10, PTCHD1, DKKL1, AKNAD1, ZNF184, ST6GAL2, PADI2, HERC4, FAM135B, SPMIP8, CD300C, AVPR2, ARGFX, SUMO4, NOP53, DOCK2, BYSL, NT5C1B, HIVEP1, CYP4F11, CLPTM1, NCOA7, LDLRAP1, SPECC1, PDE6C, TACC1, MON2, TRIM5, WDR7, PLEKHH1, KIF15, TMEM169, ADGRV1, DNMT1, ZNF598, NT5C3B, SIGLEC6, NSUN4, SLC9A4, OGFOD1, PPP1R12A, SIPA1, LRP1B, TBC1D4, TTC4, SVEP1, CSK, CT45A5, HMOX2, ZNF544, AARS1, SERPINC1, BEND7, BCL7A, COL27A1, STK31, RHOBTB1, KMT2B, ABCC4, FHIP1B, IGFN1, GCC1, LVRN, PDGFRA, ROR2, SCN4A, CIMIP2A, OR10A6, COL4A4, POM121, PHAX, OR4N4, GPRASP1, ZNF860, THSD4, MYH13, TUBB1, SACK1B, KCNK6, ARHGEF37, CZIB, DGKK, RPRD2, IL7R, PXK, AKAP13, COL13A1, UBN2, MRPL37, NR4A3, MIA3, SV2C, USH2A, RASA1, GPR183, LCNL1, PGR, RCBTB1, MGA, ISX, IL17F, ADAMTS2, ANKEF1, ADAMTSL3, RNASEH1, EVA1A, BTN1A1, OR11H6, TTN, FMO3, ZNF568, SUMO3, NME4, AKR1E2, ZNF99, SCN1B, KRTAP10-9, COL11A2, PGM2, ASPRV1, ZZZ3, ZNF878, CCNY, DPP6, SCNN1G, ZNF765, KCTD10, SLC7A8, SFTPC, MUC17, TMEM270, MBP, APOB, AAGAB, NFATC1, HAVCR1, CARMIL1, DCAF12L2, BNIP3, CYP19A1, GNA14, APOC4, SHROOM3, PDCD6IP, SCN9A, SLC12A5, FREM1, TMEM123, OR6B3, HACL1, ZNF813, ATP2A3, PCNT, FAF1, TBC1D5, PARP9, ATP1A2, ATRNL1, RFPL3, SYTL2, ABCG4, TNNT2, FLG2, ALDH3A1, LYPD5, ANXA13, SAMD8, DNAJC13, FMO2, CLCNKB, RPE65, ACSL1, FETUB, DNAH8, SH2D4A, GBP3, PCDHA13, OR51Q1, SFTPA1, LYLDT1, PAPOLB, JCAD, CCSER1, DLEC1, FER1L6, WNK1, SLC12A7, GIPC1, SSX7, HSPH1, KRT40, NEDD9, CSMD2, IFNA6, COG1, LNX2, MTMR7, SPINK5, RFPL1, ADAMTS4, LARP1B, CPXM2, OBSCN, METRNL, LAMA1, KCNJ15, CELA2B, SRGAP1, GRIN2A, DNAJC2, ZFYVE1, NAV1, ACBD4, TUBA3C, KLHL11, TMEM175, ZNF589, ZNF497, GOLGB1, FOXP4, BTN3A3, CSHL1, CST9L, FBN2, OR6C76, MROH2B, MYO5A, DCSTAMP, LIPI, ANKRD27, PTPRK, TAS2R50, MT4, RBKS, SNX19, GPR174, FBXO5, NRAP, ZNF721, PRR14, ADAMDEC1, TBL3, OR10T2, KANK3, ZNF713, GLUL, SLC19A1, DGKH, NLRP8, TAS2R43, TENM3, PERP, FAM209B, MUC13, TUBA8, ACSF3, MTCL1, ZNF594, APLNR, SURF2, GAS2L2, SACK1D, UNC5B, TDG, CKAP2L, VENTX, UNC79, GCDH, LIPH, SPECC1L, LONRF2, OR10G4, GCNT1, PCNX2, LECT2, TUT7, TIMM44, ANKRD44, NEXMIF, SLC22A3, SERPINA5, CCL1, ATP13A2, TMC4, ELFN2, TMIGD2, ZNF215, SDHAF4, ZNF214, KCNS3, SPEG, LYRM2, SAAL1, NT5DC3, AGTR1, PPIC, ADCYAP1, SPTBN1, GTPBP1, ATXN3L, PTPN21, PIP, PGM1, IFNA14, NVL, LHX8, EFS, ELSPBP1, AGBL5, RNF6, CPO, ERCC4, CENPF, MNS1, TET2, PBX3, HDAC9, OR52E4, ADCY10, ZNF565, OR11H12, TMEM71, FAM234A, ARFIP1, NLRC5, OVGP1, GLRA3, MIA2, IL6ST, IFNGR2, ADAMTS14, HIPK1, SLC5A10, FSCB, PRP4K, GDAP1L1, STIL, TNIP3, MRGPRX1, BLVRA, NPAP1, USP2
Column: 41389_2022_411_MOESM21_ESM.xlsx-8519-gene
Caption: TCGA-SNP

Genes (70): ZNF628, SYT15, GPRC5B, DPYSL5, SASH3, SLC36A3, ELFN2, USP6, RYR3, CABIN1, TSSK1B, OBSL1, PCSK4, OTOP3, ECI2, BMP2K, PRR21, EP400, BTF3, CTSK, OSGIN1, ZNF527, TPO, OR2Z1, KRAS, SPANXC, ZNF804A, SRPX2, SCN5A, SLC30A7, SALL1, TBP, ATP12A, GAB3, EPB41L1, IGDCC4, ARMC12, OTOP2, TRPV6, NUP42, FTCD, HCN4, MAGEB1, PCLO, FKBP5, ATR, LRP2, ATP4A, DDI2, DNASE1L1, SPAG17, DHX38, RPA2, PALLD, STRN3, GNAO1, ASPG, EHMT1, PPP1R26, MUC5B, C1QTNF6, PCMTD1, NEURL4, DLL4, OTX2, DRD5, ZNF71, WNT7A, KIF3C, TSPOAP1
Column: 41389_2022_411_MOESM21_ESM.xlsx-8636-gene
Caption: TCGA-SNP

Genes (54): ARHGEF11, MYH15, HSF4, TP53, ACSS3, CSRNP3, CAPZA3, FN1, CALML5, ABCA10, PTPRZ1, ADAMTS14, LRRC43, HECW1, PCLO, ST18, TECTA, TEP1, VENTX, PDZD4, IRS4, ZNF576, ANKEF1, KRT4, SNRNP200, NLRP7, DRP2, CDC27, TBX22, COL1A2, U2AF1, MUC5AC, UPF3A, KCNU1, AHRR, TFDP3, DMD, TRANK1, POU4F3, KCNE5, ASPM, ATN1, NDUFA1, BCLAF1, ALPG, NUDC, ZNF695, OR4C11, SYTL4, SPTBN5, IRX4, LCP1, ANKRD11, UNC79
Column: 41389_2022_411_MOESM21_ESM.xlsx-8637-gene
Caption: TCGA-SNP

Genes (46): METTL14, MUC16, FRG1, ANKH, GRIN2A, PCDHGA8, JAK3, MYH2, DPYD, ATP6V0A4, MYLK, CCNF, ZNF716, DDX60L, CSTF2, HOXA1, OR11H12, LMX1A, HEXB, CSMD2, AQR, TEX13A, DLGAP2, PCDHB11, TSC22D1, GPRASP3, APOBEC3B, PABPC1L, TRPC7, ZNF667, BPIFB2, MLLT6, GPR26, DHDH, MALL, ZFYVE26, OR51B5, ZFPM2, CDK20, VCAN, IGSF3, RTN3, KRAS, DNAH9, ZNF835, CYP27A1
Column: 41389_2022_411_MOESM21_ESM.xlsx-A44G-gene
Caption: TCGA-SNP

Genes (38): MAGEA4, TRIM37, CATSPERD, COPE, PRAMEF4, SLC13A4, MYH7, NBPF10, RBM10, PCMTD1, AGGF1, ADAMTS13, RP1L1, FLRT3, COL4A4, SLC6A5, PLXNA3, BST2, MCM3AP, PXDNL, IFT140, HEPN1, LILRA6, FMN2, CPT1C, FAT3, ZNF676, SORT1, POTEM, ARK2N, APLF, ZNF484, TPTE, MAST3, ASH2L, MST1, PAK2, PCARE
Column: 41389_2022_411_MOESM21_ESM.xlsx-A44H-gene
Caption: TCGA-SNP

Genes (44): TMEM216, PCARE, PRKACA, ZBTB45, CD5L, UNC13B, PPP1R12C, SMARCA1, PIEZO2, CARNS1, BEND5, PSMB1, DCPS, PABPC3, KCNH7, VEZF1, TMEM14B, OR4Q3, TENT5A, TP53, SLC12A7, ADGRG4, RLIM, TRPC6, MMP1, FRG1, NRN1, BACH2, MGAM, VAC14, CEP250, MAT1A, CACNA1I, CDH22, TUT4, ANKMY2, PRKAG3, ADAM11, RPRD2, RRN3, GAD2, SAP130, TBP, ZNF224
Column: 41389_2022_411_MOESM21_ESM.xlsx-A45N-gene
Caption: TCGA-SNP

Genes (51): PRAME, SPATC1, C3, CEP70, COL9A1, LRRK2, NR4A2, ZC2HC1A, PTPRT, PEX10, CNGA4, COL11A1, ANXA11, EP400, TM9SF1, PCMTD1, CLIP4, CTR9, ALDH4A1, CDKN2A, MUC21, GGTLC1, SLIT3, HLA-A, MTG1, KRTAP4-8, TCERG1, MUC5AC, ZKSCAN7, PAX1, S1PR2, TENT5A, ABCB5, HRNR, SZT2, PSG8, SOAT1, SH3BP4, CD44, EEF2KMT, USP48, TBP, NBPF8, TTN, DPYS, LIG1, MACF1, TBC1D26, TMEM145, PSD3, BEX2
Column: 41389_2022_411_MOESM21_ESM.xlsx-A49G-gene
Caption: TCGA-SNP

Genes (21): BMP2K, CDK5RAP2, ZNF284, GRM1, MAGEB6, PADI1, MLLT3, GRIK3, SPAG5, CPNE6, RBM15, EP400, BRINP3, FAM47A, PSD, ATP10B, ADAMTS12, MOV10L1, DOT1L, NRSN1, ZBTB22
Column: 41389_2022_411_MOESM21_ESM.xlsx-A49H-gene
Caption: TCGA-SNP

Genes (68): CR2, BACH2, ARHGAP12, KIAA1755, CR1L, NIBAN3, TTN, PLEC, ENPP6, GRID1, BRWD1, FAM8A1, TCF4, SEMA4A, MTMR12, RTL5, BCLAF1, SERPINA6, GPR183, TBP, KRAS, DHRS4L2, SRFBP1, MDM2, CASKIN2, HOXA1, CEP350, SLC25A5, NLRC3, BRINP2, RSRC2, SKAP2, MACF1, COL24A1, KASH5, CALML5, ZC3H12A, TP53, GLB1L2, ASB2, PABPC3, RAET1E, ZNF532, ZBTB17, P4HA1, ITK, FANCD2, NUDT9, OR2M7, EPHA8, PKD1L2, DHRS4, VPS13B, SLC6A20, PARVB, CUBN, PSD, PLEKHA8, SON, PRL, ITGA1, CLEC4G, MGAM, NLRP2, HSPA6, LRP1B, RP1L1, TLL2
Column: 41389_2022_411_MOESM21_ESM.xlsx-A49I-gene
Caption: TCGA-SNP

Genes (79): MSRB3, COL5A3, IL1RN, LYPD4, PCMTD1, ERCC2, ZNF626, DEFB136, PCDHA3, GJB4, PRODH2, AXIN1, KCNJ4, EP400, CDKN2A, FAM47A, MTG2, GRID1, PRL, FRMPD2, OR5L1, CHAT, VEZF1, NUDT2, GPR15, DISC1, NTNG1, KRT24, NRXN2, GABRG2, CCDC116, MAP2K7, TENT5A, ABHD15, PRAMEF4, CKMT2, APBA2, AGAP2, MYLK, HLA-A, NPAP1, INPP5B, DYSF, SKP2, CCDC61, ADAMTS16, FRMPD3, TOGARAM1, CHML, PEAK1, PCDH12, ATN1, OR1D2, OR1A1, ADAD2, RESF1, ANKRD30A, CDC27, KCNS3, PLAAT4, KCNN1, SAXO1, CACNA1B, TP53, PLD3, SLC16A10, BHLHE22, EYS, ERICH3, TBP, SEPSECS, KDM5B, TPO, COL4A2, PRR11, PCDH18, GRAMD1A, TMEM92, RSU1
Column: 41389_2022_411_MOESM21_ESM.xlsx-A4BH-gene
Caption: TCGA-SNP

Genes (66): BEST1, GFER, SLCO5A1, XRCC1, OR2G3, NTNG1, RYR2, MICAL2, SEMA5B, OXCT2, DCHS1, RIMBP2, FOLH1, ZNF681, MFAP3L, MYH7, ASB15, CCDC7, DHX8, LCE1F, BMPR1A, ZSWIM4, CHST4, MKX, GSDMA, DSCAML1, DAGLA, ADAMTS12, LTN1, VEZF1, INTS11, PTPRB, POM121L12, KRAS, TP53, PACSIN1, KRT37, DYSF, ABCC9, KCNB2, F5, ZIC3, ZNF141, PSG7, STS, TARS1, DISP3, FRMPD1, BPIFA3, FLT4, COL11A1, PI4KB, FAT2, CCDC74B, FGD3, P4HA1, PCDHB3, PLEKHM1, GNL3, TBP, SULF2, DHRSX, TUBB8, CSMD3, SALL1, GPM6B
Column: 41389_2022_411_MOESM21_ESM.xlsx-A4BK-gene
Caption: TCGA-SNP

Genes (31): ITLN2, CCDC60, PODN, ZNF430, SPSB3, CNGA3, TBC1D25, MUC21, CCDC87, LTF, PRSS1, ITGB4, LRP5, SLC6A7, CHD5, TRIM67, ZNF616, RCVRN, GNAQ, ZNF208, OR5K3, SHISA2, KCTD11, PCDHGB4, LMAN1, ZNF561, TRAPPC9, PRG4, DCAF12L2, TLR9, FRMD7
Column: 41389_2022_411_MOESM21_ESM.xlsx-A4P5-gene
Caption: TCGA-SNP

Genes (48): AHNAK2, ZNF85, TEX19, SHROOM3, TYRO3, TMF1, NINL, IQSEC3, THAP11, MUC5AC, OR51A7, DNAAF8, HLA-DOA, OOEP, OR10H3, IGSF3, BDH2, HAAO, HMGN4, NCBP2L, DACT1, DGKB, SLC51A, ELFN2, HRNR, GLRA2, REC8, HNRNPF, CMKLR2, ENGASE, FAT3, TSBP1, SCD5, TAF1L, COL6A3, ARRDC5, TMEM150A, SNUPN, DIDO1, DCAF12L2, ZFP64, CSPP1, NTAQ1, FBXO38, GRAMD1C, ARHGAP25, STK32B, KIF1B
Column: 41389_2022_411_MOESM21_ESM.xlsx-A4P6-gene
Caption: TCGA-SNP

Genes (44): SPATA17, SYNE1, MST1, ADGRB2, RAI1, PRSS1, TRIOBP, TMEM132D, MECP2, CYB5R4, CD44, ADAMTS7, SATB1, KRAS, QSER1, ATXN2L, COL4A5, TP53, KCNA6, ATP8A1, DLEC1, TMEM198, MST1R, GAK, ZNF74, RLIM, ZNF354A, ARMC12, C1orf174, HGFAC, SPANXD, IFT122, PLA2G4E, GIMAP7, NTRK3, C1orf87, KLHL38, PCDH15, COL24A1, USH2A, UNC50, TOX2, NCOA6, TTN
Column: 41389_2022_411_MOESM21_ESM.xlsx-A545-gene
Caption: TCGA-SNP

Genes (62): GABRB3, PACSIN2, ARHGEF4, GTF3C4, NPAS3, CCDC197, HSF5, USP45, PTPRH, MACF1, CYP11A1, MTMR7, DDX43, OR2A5, CDH8, UBR4, ALDH1L1, WNT7B, PSME4, COX4I2, ATP5MC3, NEK9, IFNL2, SLC28A1, SHANK1, CALML5, UBXN11, CHGB, OR2M3, RNF183, NLRP12, CCAR2, SPECC1L, FLRT2, IFNA7, ABLIM1, CPO, IGF2BP2, ZNF629, PCDHB14, HLA-B, FAM180A, ADAMTS12, GXYLT1, FRMD1, ENOX1, ST8SIA6, PITPNM3, PCDH15, KRT38, PDAP1, ABCA13, FAT2, LAMA2, TSPOAP1, TNS3, TP53, PCSK7, PYCR3, MUC2, DPYSL2, ELP5
Column: 41389_2022_411_MOESM21_ESM.xlsx-A5A3-gene
Caption: TCGA-SNP

Genes (61): IQCH, DOCK2, ATP10B, SYNE1, DKK2, CPT1B, CGAS, HERC2, CCDC88B, DYNC2I2, MUS81, TDG, CYP3A5, GPR142, PDZRN3, PLIN4, PDGFRB, CACNA1H, BACH2, DEK, TJP3, PDCD4, TRADD, NCOA6, GFAP, DNAAF2, AQP10, NPC1, DISP3, ACAN, APBB1, RNF213, LARS2, ASIC3, INVS, UMOD, PKD1L2, RUBCNL, RSAD1, MAGI2, KLK2, TBP, CEP170, BRD2, ARSA, NOL8, PRKCD, TCERG1, PES1, CDC27, PCDH11X, VGLL1, PEG3, FYCO1, ENAH, TIPE2, TTN, GAA, RTL4, CACNA1B, DCST1
Column: 41389_2022_411_MOESM21_ESM.xlsx-A5A4-gene
Caption: TCGA-SNP

Genes (38): DOCK8, VKORC1, SPNS3, TP53, ADAMTS20, ANK2, BLTP1, KLHL32, KBTBD6, IMPDH1, PCK2, PHKA2, GPR174, CDH10, PSG4, TBP, CCDC88B, GPLD1, PCMTD1, PLAAT1, MAP3K15, MT1B, EP400, RBM23, NEK5, WNT7A, MUC5AC, CD226, CDKN2AIP, CHEK2, ANKRD50, TEKT4, MMP13, KAT6A, MLLT3, SALL1, POF1B, TENT5A
Column: 41389_2022_411_MOESM21_ESM.xlsx-A5A5-gene
Caption: TCGA-SNP

Genes (60): OR2A14, EXOC5, ECT2, CHST12, LUZP1, VWF, AHNAK, PTPN5, USP28, PRKRA, SLC7A3, OR8U1, SLC6A2, HYCC1, ARHGAP6, ZGRF1, MOV10L1, KRAS, JARID2, TTBK1, AP3M2, KCNH1, CAD, MIXL1, ADGRE3, BCR, AHNAK2, SIKE1, ZNF784, TRAPPC8, ATOSA, TUFT1, B3GALT1, SYT3, WDR11, CDH9, PGPEP1L, TRIM16, AHRR, FRG1, LRIT3, SF1, WDCP, SLC9B2, PCSK2, NCKAP5, MYO1F, PIWIL1, MUC21, MEFV, PABPC1, ZNF821, IL34, KIF4B, GRK2, TCERG1, ZNF527, PTK2B, PLPPR4, IFT81
Column: 41389_2022_411_MOESM21_ESM.xlsx-A5A6-gene
Caption: TCGA-SNP

Genes (55): ATAD2B, NFRKB, RFPL3, KRTAP5-4, MAN2B2, ATF6B, SPATA31D1, CDKN2A, SIGLEC1, RASL10B, EP400, FERMT1, OR5D14, OR7A5, MLLT3, CATSPER1, LRP10, TBCK, SH3BP2, INSR, SLC29A4, PCMTD1, SLC13A4, RSPH14, CCDC85A, OR6Y1, INO80D, P2RY4, CACNA2D4, PRAMEF1, RIMS1, ICA1, HPR, ABCC9, SPAM1, TAOK2, TTBK2, RIMS4, OR7D4, SLIT1, SSC4D, PCDHB8, TP53, CORIN, FRMPD1, ADAMTS12, C7orf33, FZD10, TRPC7, AP3S1, SDCBP2, SIPA1L3, SPEN, TAS2R19, WDR17
Column: 41389_2022_411_MOESM21_ESM.xlsx-A5N4-gene
Caption: TCGA-SNP

Genes (36): DMBT1, PADI3, HFM1, KRTAP5-2, SLC9A5, RBM23, DLGAP2, ABTB3, ACTL9, SMAD4, ANK1, DCHS2, KRAS, LEPR, KRTAP5-5, ATP2B3, TP53, ABCB1, SHROOM4, SLC22A5, FOLH1, MST1, DNAI2, ABCB5, RCSD1, MLLT3, TLR6, DSC3, FRMPD2, SSBP4, AARD, ZNF676, RUNX1T1, SRC, DNAH7, CCDC120
Column: 41389_2022_411_MOESM21_ESM.xlsx-A5RE-gene
Caption: TCGA-SNP

Genes (36): SPANXD, CHERP, CSMD2, KRAS, FAT3, MYO5B, STK31, ADAMTS15, SEMA6D, TBP, WLS, CELSR3, OSTF1, PTPN5, PRPSAP1, UGT3A1, SORCS2, GARIN3, DNMT3A, RP1, SASH1, RFTN2, MOXD1, GNAS, CDC27, HLCS, NUTF2, DYNC1H1, NASP, DNAH17, NCOA6, UNC13C, OPRL1, EPS8L2, RBM6, ABCA2
Column: 41389_2022_411_MOESM21_ESM.xlsx-A5SO-gene
Caption: TCGA-SNP

Genes (61): P4HA1, TSHZ2, EPHB6, MYO5B, GPRIN2, COL23A1, SCAF11, PCDH15, PCDHB4, TMEM117, KRAS, C4orf17, FAM47A, USH2A, ASB18, DDIAS, PCDHA1, LILRB3, MRGPRX2, H2AC6, TPTE, BCLAF1, SRP72, PCMTD1, MUC16, MAN2B1, GRM1, MAP3K6, CNN2, ZNF883, MGAT5, TTN, MYO15A, GK2, ERCC6L2, CDC27, ZMAT1, KDM5B, ONECUT2, PLD5, GATA3, PPIP5K1, SLC19A1, ZNF441, FRG1, TLN2, CACNA1C, SPATA31D1, TSC22D1, TG, TP53, ELN, HMCN1, ADAMTS19, RASA3, MCF2L2, GCNT1, CCDC92, TOX2, KIF26A, KCNA3
Column: 41389_2022_411_MOESM21_ESM.xlsx-A5SP-gene
Caption: TCGA-SNP

Genes (52): TTC9, DNAH11, GPR162, PLEC, ARHGAP17, NSD1, NBPF8, ARHGAP10, OR10C1, TDG, SMARCA4, AR, FAM135B, MTCL3, SLCO1B3, DOCK10, YTHDF1, DCAF4L2, SHD, HMGB3, SAMSN1, NUP210, OR5F1, ZNF729, KMT2C, SPRED1, ZNF845, SYTL2, TRO, CCDC60, PKN1, TET3, ATP12A, WNT3A, CAPN11, MLLT3, CD163, DACH2, MUC5AC, QDPR, GLB1L, TAS2R50, EPHA1, TMPRSS11F, FAM181A, PSD3, KLK11, DCP1B, MACF1, ZNF626, POMT1, STXBP5L
Column: 41389_2022_411_MOESM21_ESM.xlsx-A5SQ-gene
Caption: TCGA-SNP

Genes (41): FAT3, HLX, ZCCHC7, DNAH11, NOS1, PCDHGA12, LTBP4, TP53, SLC45A2, CR1, LRIT1, PTPRT, PCDH1, SORL1, OR2T27, ICE2, BMP2K, CDC27, KDM6B, PCDHA4, MC5R, ZNF585A, ASTN1, SCNN1G, MST1, LSR, HSPA5, DHRS2, TSC22D1, LCN9, CDH26, TSC2, SLC6A1, CNTN3, RUSC2, DPY19L2, SLC39A12, GADL1, PIK3CB, ARMC7, RASGEF1C
Column: 41389_2022_411_MOESM21_ESM.xlsx-A5SS-gene
Caption: TCGA-SNP

Genes (25): LAYN, SPATA31H1, TBP, ABCA4, ARID1B, BMP2K, ITIH5, OTP, OR2M5, TP53, CAPN9, SLC34A2, CBLL2, NUP98, TYR, SLC25A22, TNXB, CSPG4, ANKRD34B, THAP11, CKAP5, CSF1, RUBCNL, HECW1, NUP210L
Column: 41389_2022_411_MOESM21_ESM.xlsx-A5ST-gene
Caption: TCGA-SNP

Genes (66): TMEM131L, RIMS2, OR5K3, BTN3A1, GALNT1, MUC5AC, ATP2B3, ACOXL, ELMO1, KCNQ3, DUSP29, IBSP, KMT2C, OLFML2B, TBC1D32, GPD2, KCNN4, LILRB1, KLHL3, CIC, MDN1, PLA2G4A, MAML3, GABRB1, ADAMTS16, OTULINL, RAB25, PEG3, HLA-C, ANO5, MAP3K19, KRAS, PHKB, HIVEP1, RGMA, SPATA16, LAIR1, SLC16A10, ABCA10, EVC, FBXO3, COL5A3, SUMO3, IL17RE, BRWD3, TRIM42, IGSF22, KIFC1, ABCA13, AQP7, CTTNBP2, SCN3A, ZBP1, SLC12A9, GJC3, CASS4, TBP, RP1L1, LRRC40, KIF26B, INTS3, CSMD3, NEGR1, TNRC6B, COMMD5, CSMD2
Column: 41389_2022_411_MOESM21_ESM.xlsx-A5VM-gene
Caption: TCGA-SNP

Genes (57): FRMPD1, ANO3, FHOD3, KRAS, GARIN4, CDC27, UQCR10, SLIT1, FSTL5, C3orf22, GARIN3, SCN8A, NYAP2, IRX1, PAK5, MOS, SLC9C2, PPP2CA, SCN11A, TSHZ3, GAD2, BCAM, DGKI, EHMT1, KATNIP, GBF1, PPFIA2, PCDH12, HOXD10, RBP3, OPRK1, TOMM40L, ZNF750, PIWIL3, C1R, PTCHD3, RGS2, IGDCC4, SNTG1, TUBA3C, NEXMIF, SQSTM1, MEFV, GARNL3, ZFP64, VEZF1, SORCS1, SLC35G5, NUTM2B, TIAM1, TP53, CTSE, PTPRF, ZAN, HOXC4, LPXN, PLCB3
Column: 41389_2022_411_MOESM21_ESM.xlsx-A6UF-gene
Caption: TCGA-SNP

Genes (74): FRG2, GRIA1, PTPRE, KIF4B, TRPC3, NOL4, AHNAK, HLA-DRB1, SHROOM4, SPHKAP, KLK15, CHRNB2, NELL1, ATN1, RIN2, ZNF418, ADAMTS12, ZNF480, COL6A1, CYP2A13, SUSD4, HECW2, CFAP65, FLT4, RPL4, COL22A1, CDH15, ANKRD30A, HPS1, PDZRN3, CIC, OR10G9, OR2AG2, KIF1A, GYS2, DEPDC1, KIF6, POMZP3, TNR, ADRA1A, MRPL15, SFXN4, DSCAM, TMEM198, SUPT3H, GNAZ, TENM3, NACA, DAZAP1, ZNF473, CNTRL, MERTK, ZNF880, TRPM1, FZD3, TP53, COL27A1, RIC1, DIO3, FMNL3, TRIM58, TBP, TMEM132D, DSG4, ZNF626, KCNJ12, NOS1, RPL10L, TMEM52, PCDHA10, MMP16, ACAN, ADAM21, DSC1
Column: 41389_2022_411_MOESM21_ESM.xlsx-A6UG-gene
Caption: TCGA-SNP

Genes (92): L3MBTL2, HLA-DQA2, SCN5A, ARF1, MUC5AC, NISCH, ZNF471, GRIK2, TASP1, SOX14, TENM2, ATRNL1, NRXN3, SIPA1L3, LMAN1L, DDC, DGKQ, MPHOSPH8, F12, CBFA2T2, NSUN3, TAS2R19, CCDC180, KIR3DL2, ZNF492, KRAS, EGFLAM, VPS25, GRM8, ACRV1, PRODH2, SLC25A36, MOCS1, CEP63, OR51A2, MYT1L, PTDSS2, NCAPH, MECOM, MYLK3, FBN3, NADSYN1, PGLYRP3, CFAP58, TBX5, CEP126, SPART, BICRAL, CXCR1, FSTL5, CAMKK2, SEMA6D, HMCN1, NOTCH3, ADGRL1, CD33, ANO6, ME3, RYR1, CRYBB1, SMCHD1, TPTE2, LRP6, SPATC1L, NLRP9, TTN, CYP2C8, MAST2, CELF3, NELL2, CHRFAM7A, ANKRD30B, PCMTD1, CCN4, NF1, LRIG3, ALG12, ZDHHC11B, NTF3, GOLGA1, NOTCH1, SDK1, TIPE1, OR10J1, ADGRG3, CDKN2A, CES1, NIPA2, OR4C3, PCDHB8, PCDH15, SMARCE1
Column: 41389_2022_411_MOESM21_ESM.xlsx-A75W-gene
Caption: TCGA-SNP

Genes (33): RYR1, DPP4, FANCD2, PLD5, PRKCB, PCMTD1, TPO, ACVR2A, ST18, CAMTA1, GPRASP2, ARL13B, MST1, DCLRE1C, EIF2D, ITGA4, PRKCG, GPR158, SHOX2, HMCN1, TLK2, RBM6, ZNF285, HRNR, TNFRSF19, LPP, TTC17, ZP2, PTPN11, LILRA3, TENT5A, H3C11, MUC17
Column: 41389_2022_411_MOESM21_ESM.xlsx-A774-gene
Caption: TCGA-SNP

Genes (112): RYR1, GNAS, ATP1B4, PDE10A, TCERG1, TRPV3, TRPA1, TGFB2, PRR16, BTN2A2, GALNT10, KCNIP3, C6, TSR3, GRM1, BFAR, SIGLEC1, SYT3, TSNAXIP1, CKMT1B, SERPINE1, HLA-DRB5, EFCAB13, PFKL, CYP4B1, IL3RA, PDGFC, CYTH2, BECN1, OR5H14, MPP2, ANO5, GLRA1, SIGLECL1, UBE3C, PCBP3, CYB5R1, FBN2, OR52E4, ARHGAP45, PFKFB3, ATP12A, NUP210L, EPHB2, EP400, SLTM, MARCO, VTA1, ORC3, KDM2B, MUC5AC, HCN4, GNB3, ZNF285, PARS2, CARD9, FLG2, TMEM120B, C8A, CASQ2, TMEM175, STEAP4, LRRC32, MAGEA8, FDXACB1, RNF34, TRIM16, NLRP10, PCDHB13, RGS6, ARHGEF3, ADSS1, PLD4, FBXO10, LRRC4B, TIGD5, CPAP, SMCHD1, PAPPA2, SPTA1, SF3B1, TENT5A, KCNH4, ZC3H7A, MLH3, FHIT, MYH1, CNIH3, LRRC8D, IRS1, TAF7L, RADIL, TPSD1, OR8I2, DMBT1, AKAP6, CNOT1, MLLT3, PPRC1, ADH1A, GALNT17, ZAN, DHX33, DARS1, GYS2, WWC3, ZNF180, ANO4, RAD51AP1, ANKRD12, SURF4, ZBED8
Column: 41389_2022_411_MOESM21_ESM.xlsx-A776-gene
Caption: TCGA-SNP

Genes (37): GXYLT1, TYRO3, PREX1, KRAS, RGS12, LTBP2, NYNRIN, HIF3A, LRRC10, RAD21, ADRA2B, IL22RA1, CFH, BRSK1, OR2L3, MEFV, MRPL34, BMP1, C4A, FAT3, ZNF148, PARP4, BEND2, SUSD4, PSPH, ZNF184, PLXNB2, ZNF676, ATN1, CSMD3, MMRN1, RBMS1, FAM3C, PDZRN3, RBM23, HGFAC, ZC3H7B
Column: 41389_2022_411_MOESM21_ESM.xlsx-A779-gene
Caption: TCGA-SNP

Genes (75): VCAN, FIBIN, ARMC7, C5AR1, COL12A1, ESRRA, PSG6, PREX1, DPP6, SERINC1, POLR1B, CNIH3, SHKBP1, MAGEC3, DNAJC13, ZEB2, GAA, LAPTM4B, ATP2C1, XYLT1, MAP3K7CL, C7, NNAT, KIF27, CARD11, L3MBTL1, TPM1, DNAH1, IDO1, KMT2A, ENGASE, GABRD, ADAMTS8, PCYT1A, TENT5A, CAMSAP3, TTN, COL6A2, MYO3A, OR4A47, ATP7A, FHOD1, TBC1D9, ALS2CL, NES, KLF4, STC2, FOXN4, OR5H1, KIFC3, DOCK10, APOA4, ZNF212, COL5A2, POMC, MAP2K3, IFT46, CDC27, NLRP4, KIAA1549, NLRP8, CDH11, INSM1, OR4S2, KRT36, FOXI1, MAB21L4, MUC5AC, ELAVL2, EPHB6, U2AF1, ST6GAL2, GNAS, MCM3AP, NECTIN3
Column: 41389_2022_411_MOESM21_ESM.xlsx-A77E-gene
Caption: TCGA-SNP

Genes (36): KATNIP, KRAS, ATP2B2, PREX1, OXNAD1, TRPC6, MYO1D, PTPN23, PCDHGA8, DNAH1, ZFP57, ZMIZ2, PRRG3, ENC1, PCDHA7, DIAPH3, TBP, PCDH18, TMPRSS11E, CYTH4, NCOA3, FGFR4, FANCM, GNS, MLLT3, GLI3, UTP20, HLA-A, NCOA6, PSG7, DSCAML1, PCDHA8, PKD2L1, ATG9A, SCN5A, TRIM67
Column: 41389_2022_411_MOESM21_ESM.xlsx-A77G-gene
Caption: TCGA-SNP

Genes (37): SAMD9, MEGF8, HNRNPR, SULT4A1, CDH11, SCD5, RAI1, RTN4R, SUSD1, OPN1LW, PSG1, LYG1, TPTE2, NOP53, GRM1, SH3TC1, COL22A1, BCLAF1, BBC3, PASK, TYRO3, TAF5L, DRP2, TRIM58, FRG1, CALML5, TOX2, CDKN2A, ATXN10, RNF145, ADAMTS4, SLC7A2, DHRS9, TP53, FAM120C, TENM3, KMT2C
Column: 41389_2022_411_MOESM21_ESM.xlsx-A77O-gene
Caption: TCGA-SNP

Genes (51): EPB41L3, TCF4, CUL2, FGF23, BMP2K, SON, ZNF648, CNBD1, KMT2C, CDC27, COL2A1, HLA-A, AGO1, AHRR, ANKRD24, CEP350, BMAL1, XPO7, HOXA1, UBB, PPP2R3B, BTN3A1, SEZ6L, ADAMTS19, ESR2, DEFB119, PDE3A, FOXD3, CADM1, FRY, BCLAF1, SPSB4, MYO5B, MTHFD1L, TAF2, HSD17B12, SNX2, KRT6B, ZNF280B, RAI1, MYH15, SCN8A, PAX6, OR4A47, UGP2, SIPA1, SVIL, TMEM14B, GPX5, NFKBIZ, CHST11
Column: 41389_2022_411_MOESM21_ESM.xlsx-A77P-gene
Caption: TCGA-SNP

Genes (95): EBAG9, FMN2, MLPH, PIWIL4, PRPS2, BTRC, SHROOM2, SLC26A7, COXFA4, SH2D5, TTLL6, ETNPPL, COL4A2, VWA8, CPAMD8, EDA2R, NVL, TGFBI, TRIM42, ZNF662, USH2A, FBN2, KRT24, XCR1, KIR2DL3, SDR42E1, OCA2, BTN1A1, MCC, AMPH, TEKT4, NRXN3, FAM47A, MORC2, PCP4, ZNF710, PCDH18, CACNA1S, SRCIN1, GRM4, UBAP2L, ATP13A3, WDHD1, CCSER2, KGD4, MGAM, DZIP3, CABP1, RPS5, BLTP1, RUFY1, NEB, MFN1, FAM53A, GAL3ST3, ABCA12, USP37, ZFHX4, CHPF2, HHIPL1, PSG3, GATA2, RNF213, VPS50, LTN1, KIF1C, LACTB, PARP14, ADGRA3, ANXA11, BNC1, PTPRA, TP53, HUNK, GABRA2, FXR2, HECW2, RTN2, MAP2K4, COL14A1, DLG2, KBTBD3, USP25, CYFIP1, SSTR5, PTPN11, KRAS, DNAH8, PIK3R1, EXOSC9, PLAA, PEBP4, ASB15, ITM2B, SCML1
Column: 41389_2022_411_MOESM21_ESM.xlsx-A77Q-gene
Caption: TCGA-SNP

Genes (55): ZIC2, MANEAL, APBA2, DCAF12L1, ADAMTSL4, LCE1F, PTPN11, VSNL1, ZNF585A, ARAP1, PIK3CG, ZNF385D, KRAS, ZC3H6, RBM23, MAS1L, TP53, LMAN1L, NASP, CLSTN2, ARHGAP31, ZC3HAV1, OBSCN, TOX2, CR2, TYRO3, MRC1, NCOA3, ARHGAP36, ZFHX3, LNX2, SLC5A2, PARP9, FOXJ1, GARRE1, CA6, RIC1, GLI1, MAGEB6, POLK, TRHDE, NCAPH, STAG2, SDHA, TTN, SRR, DLG3, ABCF3, PLIN4, TAF15, PTPRT, ATRNL1, ZNF546, FANCD2, TMEM131
Column: 41389_2022_411_MOESM21_ESM.xlsx-A78T-gene
Caption: TCGA-SNP

Genes (55): PHACTR1, SLC22A23, MELK, PCDHB11, LIAT1, JAG1, FRG1, CKAP2L, ALX3, MUC6, D2HGDH, STXBP5, OPA1, FLG, EPHB4, ANXA1, ADAMTS20, GNAS, RRAGD, POSTN, PRSS21, ZNF606, ITGA4, PGAM5, ZNF285, ZFHX3, ERG, CCDC88C, CCNA1, HAS2, DENND5B, DCAF4L1, SLC5A9, PCDH17, SCN3B, CACNG2, TMEM132D, MAGEC2, PIK3CA, NUP160, OR51A2, EIF4EBP2, SLC6A9, CDH2, NFE2L1, FBXL17, CCDC88B, ZBTB38, PCDHA12, CROCC, CACNA1E, ASCC3, ARMCX3, COL11A1, PALM2AKAP2
Column: 41389_2022_411_MOESM21_ESM.xlsx-A7B8-gene
Caption: TCGA-SNP

Paper: PMC9232547 (part 2 of 4)
